Paper: PMC12805106
Source: Rummagene, which extracts columns of genes from supplementary tables. Genes are given as human symbols even where the study used another organism, and not in the table's order.

Column: mmc2.xlsx-GeneCards-SearchResults-Table_S1_ERS-related_proteins
Genes (1648): A2M, AARS1, ABCA2, ABCB10, ABCC1, ABCC6, ABCE1, ABCF1, ABT1, ACAA1, ACACA, ACADL, ACADVL, ACAT1, ACBD3, ACE, ACLY, ACO1, ACO2, ACOT7, ACOT9, ACTB, ACTBL2, ACTL6A, ACTN1, ACTN2, ACTN3, ACTN4, ACTR1A, ACTR2, ACTR3, ADAM17, ADD1, ADH5, ADK, ADM2, ADNP, ADSS2, AFF2, AFG3L2, AGER, AGO2, AGR2, AGR3, AGT, AHCY, AHNAK, AHNAK2, AHSA1, AIFM1, AK2, AKAP13, AKAP8, AKAP9, AKR1A1, AKR1B1, AKR1C1, AKR1C2, AKR1C3, AKT1, ALB, ALDH18A1, ALDH1A1, ALDH1B1, ALDH1L1, ALDH3A2, ALDOA, ALDOC, ALG1, ALG13, ALG2, ALKBH1, ALYREF, AMD1, AMFR, ANK3, ANP32A, ANP32B, ANXA1, ANXA2, ANXA4, ANXA5, ANXA7, AP1B1, AP1G1, AP1M2, AP2A1, AP2A2, AP2B1, AP2M1, AP3B1, AP3D1, AP3M1, APBB1, APEX1, APMAP, APOH, APP, APRT, ARCN1, ARF1, ARF3, ARF4, ARF5, ARFGAP1, ARFGAP2, ARHGAP1, ARHGAP18, ARHGDIA, ARID1B, ARL8B, ARNT, ARPC2, ARPC3, ARPC4, ASB7, ASH1L, ASNS, ASPH, ASS1, ATAT1, ATF2, ATF3, ATF4, ATF5, ATF6, ATF6B, ATG13, ATG5, ATG7, ATIC, ATL3, ATM, ATP13A5, ATP1A1, ATP1B1, ATP2A1, ATP2A2, ATP2A3, ATP5F1A, ATP5F1B, ATP5F1C, ATP5PB, ATP6V0D1, ATP6V1A, ATP6V1G2, AUP1, AURKAIP1, B4GALT7, BACE2, BAK1, BAX, BBC3, BBS4, BCAP31, BCL2, BCL2L1, BCL2L11, BECN1, BEX5, BFAR, BGLAP, BIRC2, BLOC1S1, BLTP1, BMP2, BMPR2, BNIP1, BPNT2, BRAF, BRCA1, BRPF1, BRSK1, BSCL2, BSG, BST2, BTK, BUB3, BZW1, CA1, CA2, CACNA1G, CACNB2, CACNG2, CACYBP, CAD, CALHM1, CALR, CALU, CAND1, CANX, CAP1, CAPN1, CAPN2, CAPNS1, CAPZB, CASP12, CASP2, CASP3, CASP4, CASP7, CASP8, CASP9, CAT, CAV1, CBS, CBX3, CBX5, CBY1, CCDC47, CCDC88A, CCDC88B, CCDC9, CCL2, CCL20, CCL8, CCN1, CCND1, CCPG1, CCT2, CCT3, CCT4, CCT5, CCT6A, CCT7, CCT8, CD226, CD274, CD5L, CD81, CD82, CDA, CDC37, CDC42, CDC42EP1, CDK1, CDK5, CDK5RAP3, CDK6, CDKAL1, CDKN1A, CDKN2A, CDKN3, CDNF, CEBPA, CEBPB, CEBPD, CEBPG, CELSR2, CEMIP, CEMIP2, CERS2, CFL1, CFTR, CHAC1, CHCHD10, CHCHD2, CHD4, CHD8, CHEK1, CHMP1A, CHTOP, CISD2, CKAP4, CKAP5, CLCC1, CLEC4F, CLIC1, CLIC3, CLN6, CLPP, CLPS, CLSPN, CLSTN2, CLTC, CLTCL1, CLU, CMBL, CMPK1, CNDP2, CNOT1, CNP, CNTNAP2, CNTRL, COG3, COG5, COL10A1, COL12A1, COL13A1, COL2A1, COL4A2, COL4A3, COL4A4, COL5A3, COL8A2, COMP, COPA, COPB1, COPB2, COPE, COPG1, COPG2, COPS3, COPS5, COPS6, COQ6, CORO1A, CORO1C, COX6B1, COX7A2, COX7C, COXFA4, CP, CPEB4, CPNE3, CPSF1, CPSF6, CPT1A, CRABP2, CREB1, CREB3, CREB3L1, CREB3L2, CREB3L3, CREB3L4, CREBRF, CREBZF, CRELD1, CRELD2, CREM, CRTAP, CRYAA, CRYAB, CRYBA1, CRYBB2, CS, CSE1L, CSNK1A1, CSNK2A1, CSTA, CTDSP2, CTH, CTNNA1, CTNNB1, CTSB, CTSD, CTSL, CUL1, CUL7, CXCL10, CXCL8, CXCR3, CXXC1, CYBA, CYCS, CYFIP2, CYP1A2, CYP27B1, CYP2C9, CYP2E1, CYRIB, DAAM2, DAB2IP, DAPK1, DARS1, DBT, DCAF6, DCD, DCP2, DCPH1, DCSTAMP, DCTN1, DCXR, DDB1, DDIT3, DDOST, DDRGK1, DDX1, DDX11, DDX17, DDX18, DDX39A, DDX39B, DDX3X, DDX41, DDX5, DDX6, DERL1, DERL2, DERL3, DGAT2, DHCR7, DHX15, DHX9, DIAPH1, DIS3, DISP1, DLD, DLG1, DNAH1, DNAJA2, DNAJB1, DNAJB11, DNAJB14, DNAJB4, DNAJB9, DNAJC10, DNAJC3, DNM1L, DNM2, DNMT1, DNPEP, DOCK2, DPAGT1, DPP3, DSP, DSPP, DST, DSTN, DUOX1, DYNC1H1, DYNC2H1, DYNLL2, E2F1, ECEL1, ECH1, ECHS1, ECI1, ECPAS, EDC4, EDEM1, EDEM2, EEA1, EEF1A1, EEF1A2, EEF1B2, EEF1D, EEF1G, EEF2, EFEMP1, EFTUD2, EGFR, EGLN2, EGLN3, EHD4, EHMT2, EIF2A, EIF2AK1, EIF2AK2, EIF2AK3, EIF2AK4, EIF2B1, EIF2B3, EIF2B4, EIF2B5, EIF2S1, EIF2S2, EIF2S3, EIF3A, EIF3B, EIF3C, EIF3D, EIF3E, EIF3F, EIF3H, EIF3L, EIF3M, EIF4A1, EIF4A3, EIF4B, EIF4E, EIF4G1, EIF5A, EIF5A2, EIF5B, EIF6, ELANE, ELAPOR1, ELAVL1, ELL2, ELN, ELOVL4, EMD, EML1, ENAM, ENO1, EOGT, EP300, EPG5, EPHA3, EPHX1, EPM2AIP1, EPO, EPPK1, EPRS1, ERAP2, ERBB2, ERC1, EREG, ERGIC2, ERGIC3, ERH, ERLEC1, ERLIN2, ERMP1, ERN1, ERN2, ERO1A, ERO1B, ERP27, ERP29, ERP44, ESD, ESR1, ESR2, ESYT1, ETF1, ETFA, EWSR1, EXOSC1, EXOSC2, EXOSC3, EXOSC4, EXOSC5, EXOSC6, EXOSC7, EXOSC8, EXOSC9, EXTL1, EXTL2, EXTL3, EZR, F2, F8, FADD, FADS1, FAF2, FAM20C, FANCD2, FASN, FBP1, FBXO11, FBXO32, FDFT1, FGF21, FH, FICD, FKBP14, FKBP3, FKBP4, FKBP8, FKBP9, FKRP, FLII, FLNA, FLNB, FLNC, FSD1L, FUS, FXN, FYCO1, G6PD, GABARAPL2, GADD45A, GALC, GALE, GALK1, GALNT2, GANAB, GAPDH, GARS1, GART, GATD3, GBA1, GBA2, GBF1, GBP3, GCN1, GDF15, GDI2, GDNF, GET4, GFAP, GFPT1, GGCT, GJA8, GJB3, GLA, GLG1, GLO1, GLRX3, GLT8D1, GLT8D2, GNAS, GNB2, GNE, GNPNAT1, GOLGA2, GOLIM4, GOLPH3L, GOSR2, GOT2, GPAA1, GPD2, GPI, GPR37, GPR4, GPR78, GPRIN3, GPSM1, GPX1, GRHPR, GRIA1, GRINA, GSK3A, GSK3B, GSN, GSTM3, GSTM4, GSTZ1, GTF3C4, GUF1, H1-0, H1-10, H1-2, H1-3, H1-4, H1-5, H1-6, H2AC1, H2AC12, H2AC21, H2AZ2, H2BC13, H2BC18, H3C1, H3C13, H6PD, HACD3, HADHA, HADHB, HARS1, HBB, HBE1, HCFC1, HCN2, HDAC1, HDAC2, HDAC5, HDAC6, HDAC9, HDGF, HDLBP, HERPUD1, HERPUD2, HES1, HFE, HIF1A, HIVEP3, HK1, HLA-A, HLA-B, HLA-C, HM13, HMGA1, HMGB1, HMGB2, HMGCS1, HMOX1, HNF4A, HNRNPA1, HNRNPA1L2, HNRNPA2B1, HNRNPA3, HNRNPAB, HNRNPC, HNRNPD, HNRNPF, HNRNPH1, HNRNPK, HNRNPL, HNRNPM, HNRNPR, HNRNPU, HNRNPUL1, HP1BP3, HPRT1, HSD17B10, HSD17B4, HSF1, HSP90AA1, HSP90AB1, HSP90B1, HSPA13, HSPA1A, HSPA1B, HSPA1L, HSPA2, HSPA4, HSPA5, HSPA8, HSPA9, HSPB1, HSPB2, HSPB8, HSPD1, HSPH1, HTRA2, HTT, HUWE1, HYDIN, HYOU1, IAPP, IARS1, IARS2, IBTK, ICMT, IDH1, IDH2, IER3IP1, IFNAR1, IFNAR2, IFNB1, IFNG, IFNL3, IFNL4, IGF1, IGFBP1, IKBIP, IKBKB, IL1B, IL22RA2, IL23A, IL24, IL6, ILF2, ILF3, IMMT, INPP5K, INS, INSIG1, IPO4, IPO5, IQCN, IQGAP1, IQGAP3, IRAK2, IRF4, IRS1, IRS4, ISOC1, IST1, JKAMP, JMJD7-PLA2G4B, JPH4, JUN, KAT2A, KAT2B, KAT6B, KCNH2, KCNIP1, KCNN4, KDELR3, KDM4B, KDR, KEAP1, KHDRBS1, KHSRP, KIT, KL, KLF9, KLHDC3, KLK2, KLRK1, KMT2A, KPNB1, KRAS, KRT10, KRT12, KRT14, KRT16, KRT32, KRT5, KRT6A, KRT77, KRT79, KRT8, KRT9, KTN1, KYNU, LACC1, LAMP2, LAMP3, LAMTOR4, LARP1, LARS1, LBR, LCN2, LDHA, LDHB, LDLR, LECT2, LEP, LGALS1, LGALS3, LLGL2, LLPH, LMAN1, LMNA, LMNB1, LONP1, LPGAT1, LPXN, LRBA, LRPAP1, LRPPRC, LRRC59, LTA4H, LTC4S, LYZ, MACF1, MACROD1, MAF1, MAN1A1, MAN1A2, MANF, MAP1LC3A, MAP1LC3B, MAP2K1, MAP2K2, MAP3K5, MAPK1, MAPK13, MAPK14, MAPK8, MAPK9, MAPT, MARS1, MASTL, MATN3, MATR3, MBOAT7, MBTPS1, MBTPS2, MCCC1, MCCC2, MCL1, MCM3, MCM7, MCTS1, MDH1, MDH2, MDM2, MDN1, ME1, MED17, METTL14, MFN2, MGAT5, MGST1, MGST2, MIA2, MIA3, MICA, MICB, MLEC, MMP9, MOGS, MOV10L1, MPP4, MPRIP, MPZ, MRPL57, MSBP1, MSH6, MTAP, MTCH2, MTDH, MTHFD1, MTHFR, MTOR, MTPN, MUC1, MUC19, MUC5B, MVD, MYBBP1A, MYC, MYCBP2, MYD88, MYDGF, MYEF2, MYG1, MYH10, MYH11, MYH14, MYH9, MYL2, MYL6, MYL6B, MYO15A, MYO16, MYO1B, MYO1C, MYO1D, MYOC, MYOCD, MYOF, MZB1, NAA35, NAGK, NAMPT, NANS, NBAS, NCBP1, NCEH1, NCK1, NCLN, NCOA3, NCOR1, NDFIP1, NDUFA13, NDUFA9, NDUFS4, NDUFS7, NEDD4L, NFE2L2, NFIA, NFIC, NFKB1, NFYA, NFYB, NFYC, NGF, NHERF1, NHLRC2, NHS, NIBAN1, NIBAN2, NIPA1, NLRP3, NME1, NMI, NMT1, NNT, NONO, NOP56, NOP58, NOS2, NOTCH1, NOX4, NOXA1, NPEPPS, NPPB, NPY, NQO1, NR1H2, NR1H4, NR3C1, NRAS, NRF1, NRP1, NSDHL, NSUN2, NT5C2, NTN1, NUCB1, NUCLEOLIN, NUMA1, NUPR1, NUTF2, OAS1, OGDH, OLA1, OPA1, ORAI1, ORMDL3, OS9, OSGEP, OSTF1, OTUB1, P3H1, P4HA1, P4HA2, P4HB, PABPC1, PABPN1, PACRG, PACS2, PAICS, PALS2, PAPSS2, PARK7, PARN, PARP1, PARP16, PC, PCBP2, PCCA, PCCB, PCDHA8, PCK2, PCLO, PCNX1, PCSK9, PCYT1A, PDCD4, PDCD6IP, PDIA2, PDIA3, PDIA4, PDIA5, PDIA6, PDILT, PDLIM3, PDXDC1, PEAK1, PEBP1, PER1, PFKP, PFN1, PGAM1, PGD, PGK1, PGLS, PGM2, PHB1, PHB2, PHGDH, PHLDA1, PHLDA3, PIAS2, PICALM, PIGBOS1, PIGK, PIGS, PIGT, PIK3C3, PIK3CG, PIK3R1, PINK1, PIR, PITRM1, PKD1, PKM, PLA2G4B, PLAT, PLD3, PLEC, PLIN3, PLK1, PLN, PLOD2, PLP1, PMAIP1, PNP, POFUT1, POLR1C, POLR2A, POM121C, POMGNT2, POP1, POR, POTEE, POTEF, POU5F1, PPA1, PPA2, PPARD, PPARG, PPARGC1A, PPIA, PPIB, PPP1CA, PPP1R15A, PPP1R15B, PPP2CB, PPP2R1A, PPP2R2D, PPP2R5B, PPP2R5C, PPP3CA, PPP3CB, PPT1, PRDM1, PRDX1, PRDX2, PRDX3, PRDX4, PRDX5, PRDX6, PREB, PRIMA1, PRKAA2, PRKACA, PRKCA, PRKCB, PRKCSH, PRKDC, PRKN, PRMT1, PRMT5, PRNP, PROC, PRPF19, PRPF8, PRPS1, PRRT2, PRSS3, PSAT1, PSEN1, PSEN2, PSENEN, PSIP1, PSMA2, PSMA3, PSMA4, PSMA5, PSMA6, PSMA7, PSMA8, PSMB1, PSMB2, PSMB3, PSMB4, PSMB5, PSMB6, PSMC3, PSMC4, PSMD1, PSMD12, PSMD13, PSMD14, PSMD2, PSMD3, PSMD5, PSMD6, PSME1, PSME2, PSME3, PSPC1, PTBP1, PTEN, PTF1A, PTGES3, PTGR1, PTGS2, PTPA, PTPN1, PTPN2, PUF60, PVR, PYGB, PYROXD1, QARS1, QNG1, QPCTL, QRICH1, RAB10, RAB11A, RAB11B, RAB14, RAB18, RAB1A, RAB1B, RAB25, RAB2A, RAB31, RAB39B, RAB3A, RAB5A, RAB5B, RAB5C, RAB6A, RAB7A, RAB9B, RAC1, RACK1, RAD23B, RAI14, RALB, RAN, RAP1GDS1, RARS1, RBBP4, RBM14, RBM46, RBM8A, RCC1, RCN1, RCN2, RELA, RETREG1, RETSAT, RHBDD1, RHBDD2, RHO, RHOA, RHOC, RIC3, RICTOR, RIPK1, RIPK2, RMDN3, RNF139, RNF145, RNF168, RNF183, RNF185, RNF186, RNF2, RNF20, ROCK2, ROS1, RPAP2, RPL10, RPL10A, RPL11, RPL12, RPL13A, RPL14, RPL15, RPL17, RPL18, RPL19, RPL22, RPL23, RPL23A, RPL24, RPL27, RPL27A, RPL28, RPL29, RPL3, RPL31, RPL32, RPL34, RPL35, RPL35A, RPL36, RPL36AL, RPL37A, RPL38, RPL4, RPL5, RPL6, RPL7, RPL7A, RPL8, RPL9, RPLP0, RPLP1, RPLP2, RPN1, RPN2, RPS10, RPS11, RPS14, RPS15, RPS15A, RPS16, RPS2, RPS20, RPS23, RPS24, RPS25, RPS27, RPS27A, RPS27L, RPS28, RPS29, RPS3, RPS4X, RPS6, RPS6KA3, RPS6KB1, RPS7, RPS8, RPS9, RRAGC, RRAS2, RRBP1, RRS1, RTCA, RTCB, RTKN2, RTN3, RTN4, RUNX2, RUVBL1, RUVBL2, RYR1, RYR2, RYR3, S100A11, S100A6, S100A7, S100P, SACM1L, SAFB, SAMM50, SAR1A, SAR1B, SAXO1, SCAP, SCARB1, SCD, SCN5A, SCN8A, SCNN1B, SDF2, SDF4, SEC14L1, SEC14L2, SEC14L3, SEC14L4, SEC14L5, SEC14L6, SEC16A, SEC23A, SEC31A, SEC61A1, SEC61B, SEC62, SEL1L, SELENBP1, SENP3, SEPTIN2, SEPTIN6, SEPTIN9, SERBP1, SERP1, SERPINA1, SERPINB4, SERPINC1, SERPINE1, SERPINH1, SESN2, SET, SETD2, SF3A1, SF3A2, SF3A3, SF3B3, SFN, SFPQ, SFTPC, SFXN1, SGPL1, SGPP1, SGSH, SH3BP5, SHC1, SHMT2, SHQ1, SIAH1, SIAH2, SIGMAR1, SIL1, SIRT1, SIRT3, SIRT7, SLC12A2, SLC13A4, SLC1A5, SLC25A1, SLC25A10, SLC25A11, SLC25A22, SLC25A24, SLC25A5, SLC25A6, SLC27A4, SLC30A8, SLC33A1, SLC35D4, SLC37A4, SLC38A2, SLC39A14, SLC3A2, SLC7A1, SLFN11, SLTM, SMARCC2, SMO, SMPD4, SMS, SNCA, SND1, SNRNP200, SNRNP70, SNRPA1, SNRPD1, SNRPD2, SNRPD3, SNRPN, SOD1, SORD, SOX2, SP1, SPAG17, SPAG5, SPARC, SPECC1L, SPNS2, SPOCK1, SPPL2C, SPRY2, SPTA1, SPTAN1, SPTBN1, SPTLC2, SQSTM1, SRC, SRCAP, SREBF1, SRI, SRM, SRPRA, SRPRB, SRSF3, SRSF7, SRSF9, SSB, SSR1, SSR2, ST3GAL4, STARD10, STARD13, STAT1, STAT3, STAT6, STAU1, STAU2, STIM1, STING1, STIP1, STK26, STOM, STOML2, STRAP, STT3A, STUB1, STX16, STX18, STXBP3, SUCLG1, SULT1A3, SULT1A4, SUMO1, SUMO2, SYK, SYNCRIP, SYNE1, SYVN1, TAGLN2, TALDO1, TAP1, TAPBP, TARDBP, TARS1, TATDN2, TBL2, TCP1, TDRD10, TF, TFE3, TFEB, TFF1, TFG, TFRC, TG, TGM2, TGM6, THOP1, TKT, TLN1, TLR2, TLR3, TLR4, TM7SF3, TMBIM6, TMED2, TMED7, TMEM14C, TMEM165, TMEM200A, TMEM205, TMEM33, TMEM43, TMEM45A, TMPO, TMTC4, TMX1, TMX2, TMX3, TMX4, TNF, TNFRSF10A, TNFRSF10B, TNFSF10, TOE1, TOMM40, TOMM70, TONSL, TOP1, TOR1A, TOR1AIP2, TOR3A, TP53, TP73, TPI1, TPM1, TPM3, TPP1, TPT1, TRA, TRAF2, TRAF3, TRAF6, TRAM1, TRAP1, TRAPPC11, TRIB3, TRIM21, TRIM25, TRIM28, TRIM4, TRIM68, TRPC1, TRPC3, TRPV6, TSC1, TSC2, TSC22D3, TSLIG1, TSPAN32, TSPYL2, TTF2, TTN, TTR, TUBA1C, TUBA3D, TUBB, TUBB2A, TUBB3, TUBB4A, TUBB4B, TUBB6, TUFM, TULP1, TXN, TXNDC12, TXNDC5, TXNIP, TXNRD1, U2AF2, UAP1, UBA1, UBA5, UBA52, UBC, UBD, UBE2D2, UBE2D3, UBE2J2, UBE2M, UBE2N, UBE2V1, UBL5, UBQLN1, UBR4, UBXN4, UCHL1, UFC1, UFD1, UFL1, UFM1, UGGT1, ULK1, ULK2, UNC5A, UNC79, UPF1, UQCR10, UQCRC1, UQCRFS1, USP14, USP15, USP19, USP22, USP5, USP7, UTRN, VAPA, VAPB, VAT1, VAV2, VCAM1, VCL, VCP, VDAC1, VDAC2, VDAC3, VDR, VEGFA, VIM, VMP1, VPS33A, VPS45, WARS1, WBP1, WDR1, WDR77, WDR81, WFS1, WIPI1, XBP1, XIAP, XPNPEP1, XPOT, XRCC5, XRCC6, XRN2, XXYLT1, YBX1, YES1, YIF1A, YIPF5, YWHAB, YWHAE, YWHAG, YWHAH, YWHAQ, YWHAZ, YY1, ZBTB17, ZC3HAV1, ZFHX3, ZMPSTE24, ZNF169, ZNF322, ZNF561, ZNF622, ZNF749, ZNF805, ZNF91, ZZEF1
